Paper: PMC13658040
Source: Rummagene, which extracts columns of genes from supplementary tables. Genes are given as human symbols even where the study used another organism, and not in the table's order.

Column: 44161_2026_871_MOESM3_ESM.xlsx-ST7-Unnamed_1
Genes (106): EFNA4 IL12RB2 SFTPA2 OCLN IL7R ICAM5 TP53BP1 TREM2 RGMA AMY2B LRTM2 HAVCR1 CXCL17 MSTN SHISA5 PRSS8 FGF21 CD83 SUSD5 AMY2A TNFRSF10B IL1RN HAVCR2 NPC2 DPP6 TFF1 NCAN MSLN IFI30 TNFRSF10A RBP5 SCG3 CHGB CDH23 SFTPD LAMP3 PLAT OMD CNTNAP4 PLG ADM NOTCH3 EDA2R RNASE1 ASGR1 GCHFR KIAA0319 CST1 CSTB CD200 COLEC12 CTSD MEPE CA6 ART3 PLA2G15 F9 SEZ6L APLP1 WFIKKN2 SERPIND1 EDN1 RNF149 IL6 IGFBP4 ADAMTSL2 IGDCC4 MZB1 SLITRK1 PIGR MSMB PEAR1 IL10RB NCAM1 CPM LGALS4 CNTN5 GAL PLTP GDF15 ENPP5 KITLG BCAN SIT1 ALPP VNN1 KRT19 OXT TNFSF12 CEACAM6 VWC2L CFB PTGR1 ANGPT2 FABP3 FABP1 RTBDN SPINK6 CLUL1 CNTN1 ACAN MMP12 ACVRL1 KAZALD1 NPTXR LTA4H

Column: 44161_2026_871_MOESM3_ESM.xlsx-ST8-Supplementary_Table_8_Secretion_status_and_enrichment_analyses_of_smoking-related_proteins
Genes (91): CNTN5 APLP1 CNTNAP4 LGALS4 IFI30 SCG3 PRSS8 CSTB SIT1 EDN1 EDA2R FGF21 OMD PLG TREM2 CLUL1 IL7R RNASE1 MZB1 SEZ6L CEACAM6 TNFRSF10A IL6 NCAN ADAMTSL2 IL10RB TNFRSF10B ASGR1 RBP5 PLA2G15 SFTPD CPM PTGR1 TP53BP1 CXCL17 MSMB CFB TNFSF12 ALPP LTA4H KITLG SFTPA2 CTSD MEPE ACVRL1 CA6 SUSD5 RNF149 GDF15 CDH23 OCLN KRT19 MMP12 LAMP3 BCAN PLTP IL12RB2 IGFBP4 TFF1 COLEC12 VWC2L VNN1 ICAM5 HAVCR2 PEAR1 DPP6 NOTCH3 FABP3 SPINK6 CNTN1 NPTXR FABP1 ANGPT2 AMY2A MSLN NPC2 PIGR AMY2B LRTM2 ADM GAL F9 PLAT HAVCR1 EFNA4 CD200 ACAN CD83 GCHFR SHISA5 KAZALD1

Column: 44161_2026_871_MOESM3_ESM.xlsx-ST10-Supplementary_Table_10_MR_results_for_the_effect_of_smoking-related_proteins_on_ischaemic_heart_disease; 44161_2026_871_MOESM3_ESM.xlsx-ST11-Supplementary_Table_11_MR_results_for_the_effect_of_smoking-related_proteins_on_type_2_diabetes; 44161_2026_871_MOESM3_ESM.xlsx-ST12-Supplementary_Table_12_MR_results_for_the_effect_of_smoking-related_proteins_on_chronic_obstructive_pulmonary_disease; 44161_2026_871_MOESM3_ESM.xlsx-ST13-Supplementary_Table_13_MR_results_for_the_effect_of_smoking-related_proteins_on_ischaemic_stroke; 44161_2026_871_MOESM3_ESM.xlsx-ST14-Supplementary_Table_14_MR_results_for_the_effect_of_smoking-related_proteins_on_lung_cancer
Genes (80): PLG ACAN CFB RBP5 DPP6 HAVCR2 OCLN KRT19 TFF1 PIGR MSLN VWC2L CLUL1 KITLG ANGPT2 FABP3 IFI30 CTSD CA6 ALPP MEPE BCAN PLTP PLA2G15 OMD LRTM2 ACVRL1 NPTXR TREM2 TNFRSF10B CD83 CNTN5 MZB1 VNN1 GCHFR NPC2 KAZALD1 EDN1 SPINK6 LGALS4 GDF15 FABP1 RNASE1 HAVCR1 PEAR1 ASGR1 TNFSF12 PRSS8 ADAMTSL2 IL10RB SFTPD SCG3 AMY2B CSTB SUSD5 MMP12 CD200 ICAM5 PTGR1 CNTN1 IL7R PLAT LTA4H COLEC12 CPM EFNA4 CEACAM6 LAMP3 RNF149 SEZ6L CDH23 FGF21 SFTPA2 SHISA5 MSMB CXCL17 AMY2A NCAN TNFRSF10A NOTCH3

Column: 44161_2026_871_MOESM3_ESM.xlsx-ST15-Supplementary_Table_15_Colocalization_SuSiE_results_for_all_15_protein-disease_pairings_that_passed_Bonferroni_correction
Genes (13): TFF1 MEPE TREM2 SHISA5 CSTB FABP3 SCG3 NPTXR NCAN GCHFR LTA4H ASGR1 IL10RB

Column: 44161_2026_871_MOESM3_ESM.xlsx-ST25-Unnamed_2
Genes (100): PLXNA1 TIMD4 L1CAM TFF2 BMP7 FCGR2A BST1 ADGRE5 CD48 PLXND1 LRP8 NELL1 LILRB2 BMP4 CCDC80 LYVE1 SEMA7A CD5 IL3RA IL27RA MSR1 SPINT1 GRN KREMEN1 ASPN HAVCR2 PLAU CD55 FCRL1 GOLM1 ISLR2 ANGPT2 SEMA3G SELL PLAUR IGSF3 CD109 ADA2 IL1R2 CD300C ADGRF5 TNFSF8 PXDN CR1 VCAM1 IL18BP GAS6 BMP6 GNPTG DPEP1 LY75 CR2 DCP1A UMOD PLXNC1 TMEM132C NRXN3 LILRB1 CNTN4 COMP MRC2 CD33 FCGR3B ADGRE2 GFRA2 CD300A DPEP2 ENTPD1 SELE LIFR KLK13 LSAMP CDCP1 TNXB TNFRSF21 CD163 SIGLEC7 EBI3 IL33R EPHB2 PCDH9 JAG1 ENG ALCAM CSF1R IL6ST THBS3 SEMA4A AMIGO2 FGFR1 MRC1 PLTP LRRTM2 SLITRK5 CHL1 LY9 LTBP4 KL INSR IGF1R

Column: 44161_2026_871_MOESM3_ESM.xlsx-ST26-Unnamed_1; 44161_2026_871_MOESM3_ESM.xlsx-ST27-Unnamed_2
Genes (96): IL18BP NELL1 CR2 LILRB1 BMP4 EPHB2 TMEM132C PLXNA1 LRRTM2 JAG1 THBS3 GAS6 CNTN4 FCRL1 CHL1 TFF2 SEMA7A LRP8 LY9 ANGPT2 BMP6 IGSF3 TIMD4 ADGRE2 LSAMP CD55 LYVE1 IL27RA CD109 ASPN MRC1 TNFRSF21 FGFR1 LIFR GNPTG CD33 COMP IL6ST FCGR2A PLXND1 CD5 DPEP2 SLITRK5 LTBP4 PLAUR SELL SEMA3G BMP7 GOLM1 KL NRXN3 CSF1R ALCAM ENG SPINT1 GFRA2 FCGR3B PLTP CD48 LILRB2 ENTPD1 ISLR2 ADGRF5 HAVCR2 IGF1R PLXNC1 IL1R2 SELE CCDC80 DPEP1 CR1 UMOD VCAM1 KREMEN1 TNXB MSR1 AMIGO2 CDCP1 ADA2 DCP1A INSR PXDN MRC2 BST1 IL33R CD300C SIGLEC7 EBI3 KLK13 PCDH9 TNFSF8 LY75 GRN PLAU SEMA4A ADGRE5

Column: 44161_2026_871_MOESM3_ESM.xlsx-ST28-Unnamed_1
Genes (17): SLITRK5 PLAUR HAVCR2 GAS6 LIFR INSR SEMA4A LILRB1 CD33 KL FGFR1 EPHB2 PLTP GFRA2 CDCP1 IGF1R ENTPD1
